Paper: PMC9217787 (part 1 of 3)
Gene lists read by software from the paper's tables and supplementary files (Rummagene). Names were converted to human gene symbols, whatever the organism studied; row order is not kept.

Column: main.nxml--Up-regulated_genes
Caption: statistically significant results in annotation studies. Transcription factor protein-protein interaction (PPI) is summarized in **Table 2**  Transcription factors protein-protein interaction for severely progressing covid-19 gene setILF3RAD21UPF1ERGRFX5E2F2TAF1PLAGL2MAFKILF2
Genes (11): ADAMTS20 EGR1 EGR2 EGR3 FOSB HLA-DRB4 IL1B KIAA0319L MTUS1 PRG3 ZNF79

Column: main.nxml--Name
Genes (10): E2F2 ERG ILF2 ILF3 MAFK PLAGL2 RAD21 RFX5 TAF1 UPF1

Column: mmc2.xlsx-Sheet1-com_log1
Caption: Supplementary Table 1. Gene symbols
Genes (1886): AADACL3 AADACL4 ABAT ABCB7 ABCC8 ABCD1 ABHD3 ABHD5 ABL2 ACACB ACAP2 ACD ACER2 ACKR2 ACOT12 ACSBG1 ACSBG2 ACSL6 ACSS2 ACTB ACTL6A ACTL7B ACTR2 ADAD2 ADAM10 ADAMTS16 ADAMTS6 ADCY6 ADGRG3 ADORA2A ADRA1D AFF4 AGGF1 AGXT2 AHCYL2 AHNAK2 AIDA AIF1L AIM2 AK3 AK4 AK6 AKAP6 AKR1C2 ALDH18A1 ALDH1A2 ALDH1L1 ALDH3B1 ALDOA ALG8 ALOX12B AMBP AMD1 AMELX AMELY AMN AMN1 AMPH AMZ1 ANAPC10 ANAPC16 ANAPC2 ANAPC5 ANAPC7 ANG ANGPTL2 ANKRD13A ANKRD22 ANKRD28 ANKRD30BL ANKRD33B ANKRD40CL ANKRD42 ANKRD60 ANKUB1 ANLN ANO1 ANP32A ANPEP ANXA3 APBB2 APC2 APELA APLF APLP2 APOBEC3A APOBR APOD AQP1 AQP6 AQP7 ARG1 ARHGAP17 ARHGAP29 ARHGAP30 ARHGAP32 ARHGAP42 ARHGEF1 ARHGEF3 ARL4A ARMC10 ARMC7 ARSD ART4 ASAP1 ASB17 ASNSD1 ASPM ASPRV1 ASS1 ASTN1 ATG4C ATG5 ATG7 ATMIN ATOH7 ATP13A3 ATP13A5 ATP2A1 ATP2B2 ATP2B4 ATP5F1D ATP5MC1 ATP6V0E2 ATP6V1C1 ATP6V1D ATP8A1 ATRIP ATRX AURKB B2M B3GNT2 B3GNT4 B3GNT6 B3GNT8 B3GNT9 B4GALNT3 B4GALT3 B4GALT5 B4GAT1 BAG1 BARD1 BAZ2B BCL2L14 BCL6 BCL7A BCLAF1 BEAN1 BEST2 BHMT BLK BLOC1S5 BLTP1 BMP15 BMP7 BNIP3L BNIPL BPIFA2 BRD3 BRD3OS BRDT BRIP1 BTLA BTN1A1 BTRC BUD31 C12orf56 C14orf180 C16orf82 C17orf58 C19orf85 C1GALT1C1 C1QTNF1 C1QTNF3 C1QTNF6 C1QTNF9B C1orf115 C1orf54 C2 C2orf42 C2orf69 C3orf18 C3orf80 C5orf46 C5orf58 C6orf163 C6orf58 C8A C9orf72 CA10 CA12 CA13 CA4 CAB39L CACNA2D4 CACNG5 CADPS CADPS2 CAGE1 CALCA CALHM3 CALN1 CAMTA2 CAPN6 CAPN9 CAPNS1 CAPS2 CAPZA2 CARD6 CARD8 CARNMT1 CARNS1 CASKIN2 CAST CAV2 CBLIF CBR4 CCDC148 CCDC158 CCDC171 CCDC179 CCDC186 CCDC190 CCDC200 CCDC32 CCDC38 CCDC61 CCDC73 CCDC85C CCDC87 CCKAR CCKBR CCL13 CCL14 CCL22 CCL26 CCL8 CCNB1 CCR8 CCT3 CCT5 CCT7 CD164 CD300LG CD36 CD40 CD55 CD58 CD7 CD72 CD80 CDC25A CDC6 CDH22 CDIP1 CDK14 CDK19 CDK5R2 CDKL5 CDKN2B CEACAM7 CELF3 CELF6 CELSR2 CENATAC CENPM CENPU CEP162 CEP170 CEP63 CEP83 CERS6 CFAP92 CFAP97D2 CFI CFL1 CFLAR CGNL1 CHAC2 CHAT CHD4 CHLSN CHMP4C CHMP7 CHN2 CHRNA3 CHRNA6 CHRNB4 CHRNE CHST1 CIDEB CILP2 CIMIP5 CIMIP6 CIPC CITED2 CIZ1 CKAP2L CKAP4 CKMT1B CKS2 CLASP1 CLCNKB CLDN15 CLDN4 CLDN6 CLDND2 CLEC11A CLEC1A CLEC1B CLEC3A CLEC3B CLIP4 CLK3 CLMP CLRN1 CLXN CMTM5 CMTM7 CMTR1 CNBD2 CNEP1R1 CNGB3 CNIH2 CNIH4 CNNM2 CNPY1 CNTN1 CNTNAP5 CNTROB COA1 COA4 COA7 COBL COCH COG5 COG8 COL19A1 COL25A1 COL27A1 COL4A2 COL4A5 COLEC10 COMMD3 COPS2 COQ7 COQ9 COX5B COXFA4L2 CPE CPHXL CPNE1 CPNE5 CPO CPOX CPSF2 CPVL CPZ CR1 CR1L CRAT CRB3 CREB3L2 CREB5 CRIPT CRLS1 CRYGA CSAD CSMD1 CSN2 CSNK1A1L CSNK1D CSPG5 CSRNP2 CT45A8 CTNNBIP1 CTU1 CTXND2 CUX2 CXCL14 CXCL17 CXCL6 CXCR1 CXXC1 CXorf66 CYBB CYP11B1 CYP27B1 CYP3A7 CYP4A11 CYP4F8 CYP4Z1 CYP8B1 CYSTM1 DAB2 DAOA DBX1 DCAKD DCT DDAH2 DDX5 DEFA5 DEFB119 DEFB124 DEFB125 DEPDC5 DFFB DGAT1 DGKI DGKK DHPS DHRS7B DHX32 DHX34 DIAPH2 DIAPH3 DIP2A DIPK2A DISP2 DLG4 DLGAP1 DLGAP2 DLGAP5 DLL3 DLX4 DMAP1 DMTF1 DNAH9 DNAI1 DNAJB4 DNAJC13 DNAJC17 DNAJC21 DNAJC5B DNAJC6 DNAJC8 DNAL1 DNHD1 DOCK3 DPEP1 DPH7 DPP7 DRAM2 DRC10 DRD1 DRGX DSE DSG4 DTX3L DUSP14 DUSP29 DUXA DVL3 DYDC2 DYNC1LI2 DYSF DZIP1L EAF2 EBNA1BP2 ECT2 EDDM13 EDN3 EEF1AKMT4-ECE2 EFCAB3 EFHD1 EFNB1 EGLN1 EGR1 EIF3K EIF4E1B EIF4EBP2 EIF4H EIF6 ELANE ELK1 ELL3 ELOVL3 EMC1 EMP3 ENAM ENO2 ENO3 ENOX1 ENPP5 ENTREP3 EOLA2 EPAS1 EPHA8 EPHB1 EPHB4 EPN1 EPN3 EPOP EPPIN-WFDC6 EPPK1 EPSTI1 EPYC ERBB3 ERC2 ERCC4 ERH ERICH2 ERLEC1 ERP44 ERVW-1 ESRP1 ETS2 ETV3L EVA1A EXO5 EXOC3L4 EXOSC3 EXOSC8 EXT1 EYA2 F10 F12 F3 FAM110A FAM120AOS FAM170B FAM171B FAM177B FAM184A FAM184B FAM193B FAM204A FAM20A FAM216A FAM228A FAM3A FAN1 FARSA FBRS FBXL15 FBXL7 FBXO11 FBXW10 FCAR FCER2 FCGR1A FCGR3A FCGR3B FCGRT FCHSD2 FER FERMT1 FFAR2 FGF1 FGF10 FGF13 FHOD3 FICD FKBP5 FLOT1 FLT4 FMO1 FMO4 FNDC4 FNDC5 FNTB FOSL1 FOXA3 FOXC2 FOXN2 FOXN4 FPR3 FRYL FSD1 FTO FUBP1 FUT5 FXYD1 FXYD5 FXYD6 FZD10 FZD5 G2E3 GAB1 GABPB1 GABPB2 GABRA3 GABRB2 GABRR3 GADD45G GAL3ST3 GALNS GALNT17 GALNT18 GALNT2 GALNT8 GALNTL6 GAP43 GARIN1A GARIN1B GARIN2 GARS1 GAS2L2 GATA1 GATAD2B GBGT1 GBX2 GCLM GCNT2 GCSAML GEN1 GFI1B GH2 GIGYF2 GINS4 GJA1 GJB1 GJB7 GJC3 GJD3 GJE1 GK GLB1L2 GLOD5 GLUD1 GMEB2 GNAS GNG4 GNGT2 GNPDA1 GOLGA6L6 GOLGA6L7 GOLGA8N GOLPH3 GORAB GORASP2 GPBP1 GPM6A GPN3 GPR132 GPR149 GPR157 GPR15LG GPR162 GPR52 GPR55 GPR78 GPR84 GPRASP3 GPRIN2 GPS1 GREP1 GRID1 GRIK3 GRM1 GRM5 GRTP1 GSC2 GSG1L GSR GSS GTPBP1 GXYLT1 GZF1 H1-0 H1-4 H1-5 H2AC11 H2AC21 H2AX H2BC13 H2BC21 H3C6 H4C1 H4C6 H4C7 H4C8 HAL HAPLN2 HARBI1 HAUS3 HAUS6 HBEGF HBP1 HDAC4 HELB HELZ2 HES5 HHIPL1 HIBCH HIPK3 HJURP HMGB2 HNRNPK HNRNPLL HNRNPU HOMER3 HOOK2 HORMAD2 HOXA9 HOXB6 HOXC4 HOXD13 HOXD3 HOXD8 HPN HPSE HSD17B13 HSD17B14 HSD3B2 HSF2BP HSPA12A HSPB2 HTN1 HTR6 HTR7 HTRA2 HYAL2 HYCC2 IDH3A IFI35 IFI6 IFIH1 IFIT1 IFIT3 IFNA6 IFNAR1 IFT140 IFT25 IFT43 IFT52 IGBP1 IGF1 IGFL2 IGSF6 IHH IL13 IL13RA2 IL1R2 IL36A IL36R ILDR1 INF2 INHBE INO80D INPP5J INS-IGF2 INSL4 INSM2 INTS3 IPMK IQCE IQCF1 IQCF3 IQCH IQGAP3 IRF2BP1 IRGQ IRS2 IRX2 IRX3 ISL2 ITGA9 ITM2C IVNS1ABP IZUMO2 JADE1 JAM3 JARID2 JRKL JSRP1 KANTR KASH5 KATNB1 KAZALD1 KBTBD4 KBTBD6 KBTBD7 KCNC4 KCND2 KCNG1 KCNH4 KCNIP3 KCNJ10 KCNJ11 KCNJ12 KCNJ15 KCNJ8 KCNK10 KCNK5 KCNN2 KCTD1 KDELR2 KDM4A KDM5D KIAA0586 KIAA0753 KIAA0825 KIAA1328 KIAA1549 KIAA1671 KIAA2013 KIF16B KIF18B KIF1A KIF26B KIF27 KIF2B KIF4B KLC2 KLF13 KLHL2 KLHL6 KLHL7 KLK1 KLK15 KLK2 KLK6 KLK8 KLRD1 KMT5B KNTC1 KRT20 KRT38 KRT6B KRTAP10-10 KRTAP10-12 KRTAP10-2 KRTAP10-5 KRTAP19-5 KRTAP4-11 KRTAP4-12 KRTAP4-5 KRTAP4-7 KRTAP5-10 KRTAP5-11 KRTAP5-3 KRTAP5-4 KRTAP5-5 KRTAP5-7 KRTAP9-7 KYAT1 LAMB2 LAMC1 LARP1 LARP1B LARP6 LCA5 LCMT1 LCMT2 LCN2 LCN9 LCP2 LELP1 LEUTX LIN7A LIPG LIPI LIPT1 LKAAEAR1 LLGL1 LMAN2 LMF1 LMO2 LMO3 LMOD1 LMOD2 LMOD3 LMTK1 LMTK2 LMX1A LNX1 LOC102723451 LONRF1 LOX LPCAT1 LRFN4 LRIF1 LRP12 LRRC32 LRRC37B LRRC55 LRRC63 LRRC66 LRRC73 LRRC8C LRRIQ3 LRTOMT LTA4H LTAP1 LUM LY6G6C LY6G6F-LY6G6D LYG2 LYLDT1 LYPD6B LYST LYZL6 MACROD1 MACROD2 MACROH2A1 MAGEA12 MAGED2 MAJIN MANSC1 MAP3K8 MAPK12 MAPK8IP1 MAPKBP1 MAPRE2 MARCHF2 MARCKS MARCKSL1 MATCAP1 MBD3L1 MBD6 MBL2 MCAM MCTS1 MDFI MDFIC MDK MDM2 MED12L MED14 MED20 MED21 MED31 MEDAG MEGF10 MEIG1 MEIKIN MFAP3L MFSD2A MGAT2 MGAT3 MIF MINDY1 MINDY2 MIPOL1 MLH1 MMAA MMP14 MMP24OS MMP25 MMP9 MNT MOGAT1 MOGAT2 MOGAT3 MOV10 MOXD1 MPDZ MPIG6B MPLKIP MPO MPV17L2 MPZL1 MRAP MRGPRX2 MRM1 MRM2 MRPL43 MS4A12 MS4A15 MS4A3 MS4A4E MSL2 MSRB3 MSS51 MT3 MTARC1 MTERF1 MTFP1 MTHFD2 MTHFR MTIF3 MTLN MTSS2 MTUS1 MUC1 MUC3A MUC4 MUTYH MX2 MYADML2 MYBPC2 MYO10 MYO1A MYO6 MYOD1 MYRIP N4BP2L2 NAA15 NAA25 NABP1 NABP2 NALCN NAPA NAPEPLD NAPSA NAT16 NBPF6 NBPF9 NCAPG NCLN NCR3 NDP NDRG1 NDUFA2 NDUFA3 NDUFA5 NECTIN2 NECTIN4 NEDD4L NEFM NEK2 NEK7 NEUROD1 NFATC3 NFATC4 NFE2L2 NFILZ NFKBIL1 NGLY1 NHSL2 NLE1 NLGN3 NLRP7 NMUR2 NOTCH1 NPL NPM1 NPSR1 NPTXR NPY NR1I3 NR3C1 NRIP2 NRP1 NRSN2 NRXN2 NSG2 NT5C2 NT5DC3 NTPCR NTRK1 NUDCD3 NUGGC NUP107 NUP210L NUP54 NXPH3 OBP2A ODAD1 ODF2L OLAH OLFM4 OPRK1 OPRM1 OR10A7 OR10C1 OR13D1 OR1K1 OR1L8 OR1M1 OR1N2 OR2A12 OR2J2 OR2J3 OR2M7 OR3A1 OR4A16 OR4K13 OR4L1 OR4S1 OR51D1 OR51E1 OR51I2 OR51M1 OR52E6 OR52K2 OR5B12 OR5H1 OR5J2 OR6C75 OR6N1 OR6S1 OR6T1 OR6Y1 OR7G2 OR8B12 OR8S1 ORMDL2 OSBPL11 OSBPL2 OSBPL5 OSTF1 OTOR OTX1 OVCH2 OVGP1 OXGR1 P2RY4 P3H3 PABIR1 PADI6 PAFAH1B3 PAIP2 PAIP2B PAK6 PALB2 PALM2AKAP2 PALM3 PANK1 PANO1 PAPOLB PARP9 PARVA PAWR PAX7 PCARE PCDH11X PCDH11Y PCDH12 PCDH19 PCDHA10 PCDHA4 PCDHB2 PCLO PCMTD1 PCSK1 PCSK4 PCYT1B PDCL2 PDE10A PDE11A PDE8B PDE9A PDLIM5 PDPN PEX5L PFKP PGAP1 PGAP4 PGCKA1 PGM1 PGPEP1L PHACTR1 PHACTR2 PHF23 PHF8 PHKB PIANP PIAS1 PIBF1 PIGT PIGU PIK3C3 PIK3CB PIK3CG PITPNB PIWIL3 PIWIL4 PJA2 PJVK PKD2 PKIG PKMYT1 PLA1A PLA2G2D PLA2G4D PLA2G4F PLAAT2 PLCD3 PLCH2 PLD3 PLEKHD1 PLIN4 PLK1 PLK5 PLPPR3 PLXDC1 PLXNA2 PLXNC1 PMF1-BGLAP PMP22 PNCK PNLIPRP3 PNMA2 PNMA6E PNMT PNPLA8 POC5 POFUT1 POGLUT3 POLDIP3 POLH POLK POLQ POLR1G POLR2A POLR3C POMK POMT1 PON2 POU3F4 POU5F1B POU5F2 PPID PPIL3 PPIL6 PPP1R12A PPP1R1A PPP1R1C PPP1R26 PPP1R2B PPP1R36 PPP1R3B PPP1R7 PPP2R3B PPP2R5D PPP4C PPP4R2 PPY PRC1 PRCD PRCP PRDM5 PRDX1 PRG2 PRKCH PRKD2 PRKRA PRMT8 PRNP PROCA1 PROKR1 PROS1 PRPF40B PRR11 PRR12 PRR36 PRRG4 PRSS21 PRSS22 PRSS48 PSD4 PSEN1 PSKH2 PSMA4 PSMA5 PSMC3 PSMC3IP PSMD2 PSME2 PSME3 PSMF1 PTGER1 PTPRD PTPRG PTPRH PTPRN2 PTPRO PTPRQ PTPRR PTPRU PTTG1 PTTG1IP PUDP PURG PXDN PXMP4 PYGO1 QNG1 QPRT QRFPR QTGAL QTMAN R3HDM2 RAB11FIP1 RAB27A RAB33A RAB5A RAB5B RAB5IF RAB7A RAD1 RAD54B RAD54L RAG1 RALGAPA2 RAP1A RASAL2 RASGEF1B RASL11A RASSF2 RASSF3 RAVER1 RBBP4 RBBP8 RBBP8NL RBM15 RBM3 RBM5 RBMS2 RBPMS RCC1 RDH11 REC8 REG3A REG4 RERG RFC5 RFESD RFFL RFK RFPL2 RFX1 RGL1 RGL4 RGR RGS14 RGS17 RGS3 RGSL1 RHEB RHOBTB2 RHOBTB3 RIC1 RIGI RIMS2 RIPOR3 RIPPLY1 RIT2 RMI1 RMI2 RNASE6 RNASEH2A RNF103 RNF103-CHMP3 RNF11 RNF122 RNF130 RNF135 RNF149 RNF220 RNF41 ROCK2 ROM1 RORB RP1 RPA4 RPGR RPH3AL RPL10L RPL11 RPL17 RPL23 RPL36 RPL3L RPN1 RPS6KA3 RPS6KA6 RPUSD4 RRAD RRAGD RSAD2 RSPH6A RSPO3 RSPO4 RTL1 RTN4RL1 RTP2 RUSC1 RXYLT1 S100A13 SAA2 SAMD12 SAMD9 SAMD9L SATB2 SAXO2 SAXO5 SBK2 SCAP SCARB1 SCARF1 SCD SCGB2B2 SCLT1 SCLY SCN3A SCNM1 SCUBE3 SDC3 SDCCAG8 SDHB SEC14L2 SEC14L5 SEC16B SEC22B SEC61A2 SEL1L2 SELENOP SEM1 SEMA3B SEMA3D SEMA5A SENP6 SEPTIN12 SEPTIN14 SEPTIN2 SEPTIN6 SERP2 SERPINA9 SERPINB10 SERPINB13 SERPINB2 SESN1 SET SETMAR SEZ6L2 SFR1 SFRP4 SFT2D1 SFT2D2 SFTPC SFXN5 SH2D4B SH3D19 SH3RF3 SHANK3 SHH SHLD1 SHROOM2 SIAH1 SIDT2 SIGLEC14 SIGLEC5 SIK2 SIM1 SIPA1L2 SIRT4 SKIL SLAMF8 SLC11A2 SLC13A4 SLC14A2 SLC16A1 SLC16A3 SLC17A1 SLC17A7 SLC17A8 SLC18A3 SLC19A2 SLC22A10 SLC22A16 SLC22A17 SLC22A5 SLC22A7 SLC23A1 SLC23A2 SLC24A4 SLC24A5 SLC25A14 SLC25A18 SLC25A23 SLC25A26 SLC25A40 SLC30A1 SLC32A1 SLC33A1 SLC35F3 SLC35F6 SLC36A1 SLC38A6 SLC39A1 SLC39A4 SLC39A8 SLC44A3 SLC44A4 SLC48A1 SLC4A2 SLC5A12 SLC6A17 SLC6A2 SLC7A7 SLC9A3 SLCO4C1 SLFN14 SLITRK5 SLPI SMAD1 SMARCA1 SMC1A SMC6 SMCHD1 SMIM10L1 SMIM18 SMIM36 SMIM5 SMIM8 SMIM9 SMOC1 SMOX SMTN SMTNL1 SND1 SNF8 SNRNP35 SNX12 SNX19 SOFU1 SOHLH2 SORBS2 SOX12 SP110 SP140 SP4 SPACA3 SPACA5 SPACA9 SPAG17 SPAG5 SPAG6 SPAG7 SPAM1 SPATA1 SPATA17 SPATA22 SPATA25 SPATA31F3 SPATA31G1 SPATA4 SPATA9 SPDYA SPEG SPEN SPIN2B SPINK4 SPOCD1 SPON2 SPRED1 SPRED2 SPRN SPRR2E SPRY2 SPRY3 SPRYD3 SPSB2 SPSB3 SPTB SRPK1 SRPX2 SRSF12 SRSF7 SSBP4 SSH3 SSMEM1 SSPN SSTR3 SSUH2 ST18 ST20-MTHFS ST3GAL2 ST3GAL5 ST6GALNAC1 STAG3 STARD13 STARD5 STARD6 STAT2 STEAP2 STEAP4 STIM1 STK24 STK3 STK32A STOM STOML1 STOX2 STPG4 STRN4 STX19 STX1A STX5 STXBP5 STYXL2 SUCLA2 SUPT5H SURF6 SUV39H2 SYN2 SYNGR3 SYT17 SYT5 SYTL1 SYTL2 TAAR5 TAB2 TAB3 TACC1 TAF10 TAF11 TAFA2 TARS1 TAS2R41 TAS2R60 TBC1D13 TBC1D14 TBC1D17 TBC1D21 TBC1D22B TBC1D7 TBCD TBCEL TBKBP1 TCAF2 TCAP TCF12 TCF4 TCF7L2 TCHH TCL1B TCN2 TEAD4 TEDDM1 TENM3 TES TESK2 TET2 TEX101 TFAP2C TFCP2 TFEC TFG TFRC TGFBR3 THADA THBD THEMIS THG1L THPO TIMP3 TIMP4 TINAGL1 TINCR TIRAP TJP2 TK2 TKTL2 TLCD3B TLN1 TLR1 TLR10 TLR4 TLR6 TLR8 TM4SF19 TMEFF2 TMEM106A TMEM114 TMEM132B TMEM140 TMEM143 TMEM14B TMEM151A TMEM171 TMEM183A TMEM219 TMEM221 TMEM232 TMEM236 TMEM238L TMEM25 TMEM255A TMEM26 TMEM273 TMEM52B TMEM53 TMEM60 TMEM61 TMEM79 TMEM80 TMOD3 TMPRSS2 TMUB1 TMX3 TNF TNFAIP6 TNFAIP8 TNFRSF10A TNFRSF10C TNFRSF12A TNFSF12-TNFSF13 TNN TNNC2 TNNT1 TNPO1 TNRC6A TOMM40 TOP2A TOP2B TP53BP2 TP53TG5 TPO TPP1 TPRX1 TPST1 TPST2 TPTE TRAPPC1 TRARG1 TRDMT1 TRH TRHR TRIM15 TRIM25 TRIM43B TRIM5 TRIM50 TRIM6 TRIM63 TRIM66 TRMT10A TRMT5 TROAP TRPC3 TRPM4 TRPV6 TSHZ3 TSKS TSLIG3A TSLIG3B TSPAN15 TSPAN7 TST TTC23L TTK TTLL9 TTYH3 TUBA4B TUG1 TUNAR TXLNB TYMS TYW1 UBA52 UBASH3A UBE2G2 UBE2V1 UBE3B UBFD1 UBQLN3 UBQLNL UBTD2 UCK2 UCMA UGT1A9 UGT3A2 UMOD UNC5C UQCC3 USH2A USP15 USP44 USP49 USP5 USP54 VCAN VCL VCPIP1 VEGFC VEZF1 VHL VNN1 VOPP1 VPREB1 VPS41 VPS4A VRK2 VRK3 VSIG10L2 VSTM2A VSTM2L VWF WASHC4 WDR38 WDR44 WDR45 WDR59 WDR64 WDR76 WDR87 WDR88 WDR91 WFDC11 WFDC2 WHR1 WWP2 XKR9 XRCC2 XRCC4 XRCC5 XRRA1 YBEY YIPF4 YIPF5 YME1L1 YWHAH ZBED5 ZBTB1 ZBTB12 ZBTB20 ZBTB37 ZBTB45 ZC2HC1B ZC3H11A ZCWPW1 ZDHHC20 ZDHHC9 ZEB1 ZFP37 ZFP69 ZFY ZFYVE16 ZIC4 ZMYND10 ZNF165 ZNF17 ZNF177 ZNF248 ZNF251 ZNF263 ZNF266 ZNF268 ZNF275 ZNF277 ZNF28 ZNF280A ZNF280B ZNF281 ZNF292 ZNF320 ZNF384 ZNF385B ZNF426 ZNF462 ZNF485 ZNF493 ZNF507 ZNF512 ZNF540 ZNF559-ZNF177 ZNF569 ZNF572 ZNF574 ZNF595 ZNF599 ZNF609 ZNF618 ZNF619 ZNF662 ZNF671 ZNF682 ZNF695 ZNF7 ZNF701 ZNF704 ZNF706 ZNF710 ZNF717 ZNF728 ZNF736 ZNF765 ZNF772 ZNF785 ZNF841 ZNF845 ZNF875 ZNF91 ZNG1B ZRANB3 ZSCAN12 ZSCAN18 ZSCAN22 ZSCAN31 ZSWIM4 ZSWIM5 ZSWIM8

Column: mmc2.xlsx-Sheet1-mild_log-2
Caption: Supplementary Table 1. Gene symbols
Genes (827): ABCG2 ABHD14A ABHD14B ABI3 ACOD1 ADA ADAT1 ADGRA1 ADGRE3 ADGRF1 ADIPOR2 ADORA3 AGL AGPAT2 AGPAT3 AIFM3 AKAP3 AKAP7 AKIRIN1 AKR7L ALDH1A2 ALDH2 ALYREF ANAPC11 ANAPC16 ANKFN1 ANKMY1 ANKRD39 ANKRD46 ANKRD61 ANKS3 AP2M1 APBA2 APEX2 APLF AQR ARAF ARF5 ARHGAP26 ARHGEF25 ARHGEF9 ARIH2 ARMCX6 ARRDC1 ARRDC2 ASB18 ATF3 ATF4 ATG12 ATG4B ATIC ATP13A2 ATP5IF1 ATP5MF-PTCD1 ATP5PO ATP6V0B ATP6V1F ATP6V1H B3GALNT1 B4GALNT2 BABAM1 BACH2 BAG1 BBIP1 BCL2L12 BCL2L13 BHLHE40 BOLA2-SMG1P6 BRPF1 BTAF1 BTBD2 BTC C10orf143 C11orf98 C12orf57 C15orf61 C17orf67 C19orf81 C1orf122 C1orf21 C1orf35 C1orf50 C22orf23 C2orf80 C2orf92 C5orf24 CA11 CACFD1 CACNA1S CAD CAPN1 CAPN3 CARD10 CARD9 CARMIL1 CAT CATSPER1 CCDC180 CCDC191 CCDC71 CCDC88C CCL3 CCL4 CCL4L1 CCL4L2 CCN6 CCNL2 CCT8 CD1C CD247 CD300LD CD37 CD3D CD44 CD70 CDAN1 CDH13 CDK10 CDK19 CDKN1C CDR2 CEBPZOS CENATAC CEP68 CERS5 CFD CHAF1B CHD6 CHRFAM7A CIAO2B CIMIP4 CLC CLCF1 CNNM3 CNNM4 CNPY3 CNRIP1 CNTF COL14A1 COPE COPS3 COPS5 CORO7-PAM16 COX14 COX18 COX8A CPA3 CPA4 CPLX4 CRKL CRY1 CS CSF2 CSMD2 CSNK1D CSNK2B CST3 CSTB CTC1 CTSK CTSW CTSZ CUZD1 CXCL1 CXCL2 CXCL3 CXCL8 CXCR4 CYB561A3 CYBRD1 CYP2D7 CYP2J2 CYREN CYRIA DCAF1 DCAF10 DCP1A DCST2 DCTN3 DDIT3 DDR2 DDX47 DDX54 DEF6 DEFA4 DEFA6 DEFB118 DENND6B DEXI DFFB DGCR6L DHRS12 DIABLO DIS3 DLGAP2 DLX1 DLX4 DMAP1 DNAH9 DNM1 DNPEP DOP1A DPM1 DPP4 DSTYK DTNA DUS1L DUS3L DUSP1 DUSP12 DUSP9 DUT E2F6 EBNA1BP2 EDF1 EDNRA EEF2 EFNA2 EGFL8 EIF2A EIF2D EIF2S1 EIF4B ELOA2 ELOF1 ELOVL1 ELOVL7 EMC7 EMD ENO4 ENOSF1 ENTREP2 EPB41L5 EPHB6 EPM2A EPN2 ERAL1 ETS1 EVL EXOC3 EXOSC2 FABP3 FAM24B FAM50A FAM53C FASTK FBXL6 FCHO1 FECH FGD2 FGFBP1 FGFBP2 FGGY FHOD1 FNBP1 FNBP4 FOLR3 FST FUT9 FXR2 FYRD1 G6PD GADD45GIP1 GALNT12 GATAD1 GBA1 GCN1 GCNT3 GFM1 GFM2 GINM1 GKN1 GLUD1 GNLY GNMT GNRH1 GNRH2 GOLGA8B GORASP2 GOT2 GPAA1 GPR137 GPR78 GRID1 GRK2 GRK6 GSK3B GTF3C4 GTPBP6 GUCA2B GUK1 GYPA GZMH GZMK H3C12 HAGHL HBB HBD HBG2 HDGF HDHD3 HEBP1 HECTD3 HEG1 HERC1 HERPUD1 HIPK1 HLA-DMA HLA-DMB HLA-DOA HLA-DPA1 HLA-DPB1 HLA-DRA HLA-E HMGB3 HNRNPA1 HNRNPUL2 HSF2 HSF4 HSPA9 HSPBAP1 IAH1 IDH3B IDI1 IDUA IER3 IFNG IFT20 IGFBP7 IGSF10 IGSF3 IL16 IL17C IL1A IL1B IL23A ILF3 IMMP2L IMMT INSIG1 INTS15 INTS2 IPO9 ISCU ISY1-RAB43 ITGB5 ITK ITM2B IZUMO4 JMJD7-PLA2G4B JMJD8 JMY KBTBD2 KCTD10 KHDRBS1 KLF6 KLF8 KLK11 KNG1 KRT73 KYAT3 L1TD1 LACTB LAIR2 LAMA1 LAPTM5 LAS1L LCE1A LCN12 LCN15 LCN6 LENG9 LEPROTL1 LGALS2 LGALS3 LHX5 LIN7B LMF2 LNX1 LPAR1 LPAR4 LPXN LRR1 LRRC61 LTB LY6G6F LYN LYSMD2 LYZ MAGEA10 MAGEC2 MAGEE1 MAGT1 MAL MAN1A2 MAN2C1 MANF MAP2K3 MAP3K7 MAP7D1 MARCHF1 MARK2 MAVS MB MBTPS1 MCRIP2 MCUB MED11 MED14 MED8 MEF2B METTL17 MFHAS1 MFSD2A MGMT MICALL1 MIDN MLST8 MOV10L1 MPHOSPH9 MRFAP1 MRGBP MROH1 MRPL13 MRPL21 MRPL23 MRPL41 MRPL55 MRPS15 MRPS34 MRTFA MSH5 MSI1 MT-ND2 MT-ND3 MT-ND4 MTHFR MVD MXRA7 MYL5 MYO1G MYOZ2 MZT2A N4BP2L1 NAA80 NAAA NAP1L4 NBAS NBPF12 NCAPH2 NDUFA7 NDUFB11 NDUFB7 NDUFB9 NDUFS5 NDUFV1 NEDD8-MDP1 NELL2 NEU3 NEURL1B NFKBIB NFKBIZ NHLRC2 NHSL2 NICOL1 NKAP NKG7 NME3 NMRAL1 NPBWR1 NPEPL1 NPIPB11 NPIPB13 NPIPB2 NPLOC4 NR1D1 NR1H2 NR2C1 NR5A1 NRG1 NSMCE1 NSUN3 NUDT16 NUDT8 NUP62 NYNRIN OBSCN OLIG1 OR4A5 OR4S2 OR52B2 OR56A1 OSBPL7 OTUB1 OTUD5 OVCA2 P4HTM PABPC4 PABPC5 PAFAH1B1 PAPSS2 PAQR7 PARD6G PARP8 PBX2 PBX3 PCCA PCDHGA9 PCID2 PCK2 PCNX3 PCYT1A PDE4DIP PDPK1 PER1 PFDN2 PGAP3 PGLS PGRMC1 PHF1 PHF21B PHF5A PHF7 PILRB PIM3 PIN1 PLAUR PLCB1 PLEKHA2 PLIN2 PLK3 PMAIP1 PMVK PNISR POLR1F POLR2C POLR2J POPDC2 PPIB PPM1J PPP1CA PPP1R15A PPP1R16B PRKCB PRKDC PRKRIP1 PRMT1 PRORP PRPF31 PRRT3 PSEN2 PSME4 PSTPIP1 PTGDS PTGER4 PTPMT1 PTPN7 PTPRA PVALB PYCARD PYDC1 R3HCC1 RAB3A RAB3GAP1 RAB4A RAC1 RADX RAG2 RAMP1 RASAL3 RBKS RBM4B RBP4 RC3H2 RDH5 RELA RELB RGCC RGMB RGS10 RHBDD2 RHOQ RHPN1 RINT1 RNASE1 RNASE11 RNF138 RNF26 ROR2 RORA RPAP1 RPL10A RPL13 RPL13A RPL17 RPL18A RPL19 RPL23 RPL35 RPL35A RPL41 RPL7A RPS16 RPS17 RPS18 RPS2 RPS23 RPS3 RPSA RRP36 RSL1D1 RTL8A RWDD1 RXRG S100B SAMD3 SAP25 SAP30L SAT1 SAT2 SBDS SCAI SCGB3A1 SCNM1 SCNN1D SCRN3 SCT SDAD1 SDHA SDR39U1 SEC14L3 SEMA3A SERF2 SERPINB6 SF1 SFI1 SGTA SH2D1A SH2D2A SH2D4A SH3GL2 SIAH1 SIAH2 SKAP1 SLC10A1 SLC12A8 SLC15A5 SLC18B1 SLC20A1 SLC22A5 SLC25A1 SLC25A28 SLC25A38 SLC27A6 SLC2A7 SLC35A5 SLC35B2 SLC38A1 SLC38A2 SLC41A3 SLC49A4 SLC4A4 SLC4A5 SLC7A2 SLC9A5 SLX9 SMCO2 SMDT1 SMIM26 SMPD1 SMPD3 SMYD2 SNAI1 SNCA SNRNP200 SNRPB SNW1 SOD2 SPAG1 SPATA46 SPATA6L SPOCK2 SPPL2C SPTLC3 SRD5A3 SRP14 SSNA1 ST3GAL4 STARD10 STAU1 STX10 SULF2 SUPT7L SUSD1 SUSD3 SVBP SYCP2 SYF2 SYNRG SYTL3 TAB1 TAF5 TAP2 TBC1D10C TBC1D3B TBC1D4 TBC1D8 TCF25 TCIRG1 TDP2 TENT4B TENT5B TERF2IP TESC TEX10 TFDP1 TFPT TGFBI TGS1 THAP3 TIMP1 TIRAP TKFC TKT TKTL1 TLCD1 TM2D2 TM4SF19 TMCC2 TMED4 TMEM106B TMEM191B TMEM191C TMEM235 TMEM248 TMEM50A TMEM72 TMEM74B TMEM8B TMUB2 TNFAIP1 TNFSF9 TNKS2 TNRC6C TOX2 TPH1 TPTEP2-CSNK1E TRABD2A TRIM11 TRIM3 TRIM37 TRIM47 TRIM54 TRIM55 TRIO TRIR TSEN54 TSLIG3C TSNAX TSTD1 TTLL10 TTLL3 TUBA3C TUBA4A TUG1 TUT4 TWF2 TXN2 TYSND1 TYW1B UBAC2 UBR7 UBXN6 UBXN7 UCK1 UGT1A3 ULBP2 UPF1 UPF3A UPF3B VDAC2 VOPP1 VPS37B VPS51 VTI1A WDPCP WDR19 WDR83OS YJU2B YTHDF2 YY1 ZAP70 ZBTB17 ZBTB22 ZBTB7A ZC3H12C ZCCHC18 ZDHHC4 ZDHHC8 ZEB2 ZFAND2A ZFAND5 ZFYVE28 ZNF134 ZNF154 ZNF215 ZNF256 ZNF341 ZNF385B ZNF394 ZNF410 ZNF428 ZNF436 ZNF48 ZNF500 ZNF511-PRAP1 ZNF551 ZNF593 ZNF627 ZNF773 ZNF783 ZNF784 ZNF787 ZNF81 ZNF865 ZNRF1 ZWILCH
